Paper: PMC7109401
Gene lists read by software from the paper's tables and supplementary files (Rummagene). Names were converted to human gene symbols, whatever the organism studied; row order is not kept.

Column: fcimb-10-00102.nxml--Memory_cell_markers
Genes (8): CD27, CXCR6, ITGA1, KLRC1, KLRC2, NCAM1, THY1, ZBTB16
